Paper: PMC8236897
Gene lists read by software from the paper's tables and supplementary files (Rummagene). Names were converted to human gene symbols, whatever the organism studied; row order is not kept.

Column: fgene-12-613890.nxml--HRGs
Caption: develop the hypoxia gene signature, which was an independent prognostic factor for HCC patients (**Table 2**)  The function and mechanism of 8 hypoxia-related genes (HRGs) in hepatocellular carcinoma (HCC)ENO1GPC3JMJD6PGM1PYGMSERPINE1SLC2A1STC2
Genes (8): ENO1, GPC3, JMJD6, PGM1, PYGM, SERPINE1, SLC2A1, STC2
